Source: Rummagene, which extracts columns of genes from supplementary tables. Genes are given as human symbols even where the study used another organism, and not in the table's order.

Genes (10): SDHA, B4GALT1, EIF2B2, RPS9, UXT, POLR2A, ST6GAL1, ATP5F1B, TBP, ST3GAL5
Column: 12917_2019_2206_MOESM1_ESM.docx-0-Gene_name
Caption: In this work, we aimed to study the expression of four genes (B4GALT**1**)  Additional file 1: Primer concentration, annealing temperatures and standard curve qPCR parameters. Parameters used for the setup of the qPCR experiment for the reference and target genes

Genes (11): ST3GAL5, RPS9, SDHA, UXT, LALBA, ATP5F1B, B4GALT1, ST6GAL1, POLR2A, TBP, EIF2B2
Column: 12917_2019_Article_2206.nxml--Gene_symbol
Caption: intron spanning when possible and were synthesized by Eurofins MWG Operon (Ebersberg, Germany). Table **7**  Primer sequences, reference sequences, covered regions and positions in the mRNAs, and expected amplicon sizes for both the target and reference genes used in the qPCR analysisB4GALT1LALBAST3GAL5ST6GAL1ATP5BEIF2B2SDHAPOLR2ATBPUXTRPS9

Paper: PMC6921551
